Source: Rummagene, which extracts columns of genes from supplementary tables. Genes are given as human symbols even where the study used another organism, and not in the table's order.

Genes (2432): AAK1, AASDHPPT, ABCB1, ABCB7, ABCC3, ABCC4, ABCD3, ABHD13, ABHD17B, ABHD17C, ABHD5, ABHD8, ABL1, ABLIM1, ABLIM3, ABR, ABTB3, ACACA, ACAD9, ACADSB, ACER2, ACIN1, ACLY, ACOT9, ACSL1, ACSL3, ACSM3, ACTB, ACTG1, ACTN1, ACTR2, ACTR3, ACTR3B, ACTR5, ACVR2B, ADAM10, ADAM15, ADAM9, ADAMTS12, ADAMTS2, ADAMTSL4, ADAR, ADAT3, ADCK5, ADCY1, ADCY3, ADCY9, ADGRA2, ADGRG6, ADGRL1, ADGRL2, ADIPOR1, ADIPOR2, ADK, ADNP2, ADORA2A, ADRM1, ADSL, ADSS2, AFAP1L2, AFDN, AFF1, AFF2, AFF4, AFG1L, AGAP1, AGAP3, AGBL3, AGFG2, AGMAT, AGO1, AGPS, AGTPBP1, AHCTF1, AHCYL2, AHNAK, AIDA, AIFM1, AKAP1, AKAP10, AKAP12, AKAP9, AKIP1, ALDH3A2, ALDOA, ALG13, ALG6, ALMS1, ALPK2, ALS2, AMFR, AMMECR1, AMMECR1L, AMOTL1, AMOTL2, ANAPC4, ANGPTL2, ANK2, ANKDD1B, ANKFY1, ANKRD12, ANKRD13A, ANKRD13C, ANKRD16, ANKRD17, ANKRD26, ANKRD28, ANKRD42, ANKRD54, ANKS1B, ANO1, ANO6, ANP32A, ANXA1, ANXA11, ANXA2, ANXA4, ANXA5, ANXA6, AOPEP, AP1S3, AP2A2, AP2B1, AP2M1, AP3S1, AP4B1, APBB2, APLF, APLP2, APOO, APOOL, APPBP2, ARAP1, ARF4, ARF5, ARFGAP2, ARFIP2, ARHGAP17, ARHGAP18, ARHGAP21, ARHGAP24, ARHGAP26, ARHGAP28, ARHGAP29, ARHGAP35, ARHGEF10, ARHGEF12, ARHGEF17, ARHGEF18, ARHGEF28, ARHGEF39, ARID1B, ARID4B, ARID5B, ARIH1, ARL1, ARL13B, ARL15, ARL6IP1, ARL8A, ARL8B, ARMC2, ARMCX3, ARMH3, ARPC2, ARPC4, ARSD, ASAP1, ASAP2, ASB1, ASCC1, ASCC3, ASF1A, ASF1B, ASPH, ASPM, ATAD2, ATAD2B, ATAD5, ATF4, ATF6, ATF6B, ATG4B, ATG5, ATG7, ATL2, ATM, ATN1, ATP10A, ATP11A, ATP11C, ATP13A3, ATP1A1, ATP23, ATP2B1, ATP2B4, ATP2C1, ATP5F1A, ATP5F1B, ATP6V0A2, ATP6V0C, ATP6V1A, ATP6V1B2, ATP6V1D, ATP8A1, ATP8A2, ATP9B, ATR, ATRAID, ATRN, ATRNL1, ATRX, ATXN10, ATXN1L, ATXN2, ATXN7L3, AUTS2, AVL9, AZIN1, B3GAT1, B3GLCT, B4GALNT1, B9D1, BABAM2, BACH1, BAG3, BAIAP2, BAIAP2L1, BAK1, BAMBI, BAZ1B, BAZ2B, BBIP1, BBS4, BCAP29, BCAR1, BCAS3, BCAS4, BCDIN3D, BCKDHB, BCL2, BCL2L1, BCL9, BDKRB2, BDNF, BDP1, BEND3, BEX3, BICC1, BICD2, BICRAL, BIN1, BIRC2, BIRC6, BLTP1, BNC2, BOP1, BPHL, BPTF, BRAF, BRCA1, BRD4, BRI3, BRIP1, BRPF1, BRWD1, BSCL2, BSDC1, BTAF1, BTBD3, BTBD7, BTBD9, BTF3, BTG2, BTRC, BUB3, BUD13, BUD23, BYSL, BZW1, BZW2, C1QTNF2, C2CD4C, CACTIN, CACUL1, CAD, CADM1, CALM1, CALM2, CALM3, CALR, CAMK2D, CAMK2G, CAMLG, CAMSAP1, CAMSAP2, CAMTA1, CAND1, CANX, CAP1, CAPN2, CAPN3, CAPZB, CARD10, CASK, CASP8AP2, CAST, CASTOR2, CAVIN1, CBLB, CBX3, CCAR2, CCDC117, CCDC142, CCDC25, CCDC47, CCDC6, CCDC77, CCDC88A, CCL25, CCM2, CCN1, CCNB1IP1, CCND3, CCNE2, CCNG2, CCNH, CCNY, CCT2, CCT6A, CCT8, CD109, CD151, CD164, CD46, CD47, CD55, CD63, CD81, CD9, CDC14A, CDC23, CDC25C, CDC27, CDC42BPA, CDC42BPB, CDC42EP3, CDC73, CDCA2, CDH13, CDH2, CDK12, CDK14, CDK6, CDKAL1, CDS2, CDV3, CDYL, CDYL2, CEBPZ, CELF1, CEMIP2, CENPA, CENPE, CENPF, CENPU, CEP120, CEP128, CEP162, CEP164, CEP192, CEP250, CEP295, CEP41, CEP57, CEP83, CEP97, CEPT1, CERS2, CERS6, CFAP410, CFAP61, CFB, CFDP1, CFL1, CGNL1, CHAF1A, CHCHD2, CHCHD3, CHD1, CHD2, CHD3, CHD6, CHD7, CHD9, CHDH, CHMP1A, CHP1, CHPT1, CHRDL1, CHST1, CHST11, CHSY1, CHURC1, CIAO2B, CIC, CIRSR, CIT, CKAP4, CKAP5, CLASP1, CLCC1, CLDN1, CLIC4, CLINT1, CLIP1, CLIP2, CLIP4, CLK2, CLK4, CLPX, CLSTN2, CLTB, CLTC, CLYBL, CMC2, CMTM3, CMTM6, CMTR1, CNIH3, CNN3, CNOT1, CNOT12, CNOT6, CNOT6L, CNOT8, CNOT9, CNPY4, CNTN1, CNTN5, CNTNAP1, CNTRL, COA5, COG1, COL11A1, COL12A1, COL14A1, COL18A1, COL27A1, COL4A2, COL4A5, COL5A1, COL5A2, COL6A1, COL6A2, COL9A1, COMMD10, COPA, COPE, COPS2, COPS6, COPZ1, COQ10B, COQ9, CORO1C, COTL1, CPA4, CPD, CPEB3, CPLANE1, CPSF1, CPSF4, CPSF6, CREB3L2, CREB5, CRIM1, CRISPLD2, CRK, CRTC2, CSDE1, CSE1L, CSNK1A1, CSNK2A1, CST3, CSTF3, CTDSP2, CTDSPL, CTDSPL2, CTIF, CTNNA1, CTNNB1, CTNNBIP1, CTSB, CTSC, CTSD, CTTNBP2, CTTNBP2NL, CUL2, CUL4B, CUX1, CWC25, CWC27, CXADR, CYFIP1, CYP2C18, CYP39A1, CYP3A5, CYP51A1, CYRIB, D2HGDH, DAAM2, DACT1, DAGLA, DAPK1, DCAF1, DCAF13, DCAF16, DCAF5, DCBLD1, DCBLD2, DCP1B, DCP2, DCTN1, DCTN6, DCXR, DDI2, DDIAS, DDIT4, DDR1, DDX1, DDX10, DDX17, DDX3X, DDX42, DDX5, DEF6, DENND1A, DENND1B, DENND2B, DENND2C, DENND5A, DENND5B, DGKG, DGKI, DHCR24, DHCR7, DHX15, DHX29, DHX30, DHX36, DHX9, DIAPH1, DIAPH3, DIDO1, DIP2B, DIP2C, DIS3, DIS3L2, DISP1, DIXDC1, DLC1, DLG1, DLG2, DLGAP1, DLST, DMAC2L, DMD, DMGDH, DMTF1, DMXL1, DNAI3, DNAI7, DNAJA2, DNAJB4, DNAJC1, DNAJC11, DNAJC13, DNAJC2, DNAJC24, DNAJC6, DNM1, DNM2, DNM3, DNMT3A, DOCK10, DOCK5, DOCK6, DOCK7, DOP1A, DPH3, DPYSL2, DPYSL4, DROSHA, DSCC1, DST, DTD1, DTL, DTWD2, DUSP11, DUSP22, DVL1, DVL2, DYNC1H1, DYNC2H1, DYRK1A, DYRK2, DZIP1L, E2F1, E2F3, EDA, EDC4, EDN2, EDRF1, EEF1A1, EEF1B2, EEF1D, EEF1G, EEF2, EEF2K, EEFSEC, EFCAB13, EFL1, EFNB2, EFTUD2, EGFL7, EGFR, EGR1, EHD2, EHD3, EHMT2, EIF2AK4, EIF2B2, EIF2B4, EIF2B5, EIF2D, EIF2S2, EIF2S3, EIF3A, EIF3E, EIF3K, EIF4A1, EIF4A3, EIF4B, EIF4G1, EIF4G3, EIF5A, EIF6, EIPR1, ELAC2, ELAVL1, ELFN2, ELMO2, ELOVL2, ELOVL5, EMC2, EME2, EML4, EMP2, ENAH, ENO1, ENO2, ENOSF1, ENPP1, ENTPD6, EOLA2, EPB41L2, EPHB2, EPN1, EPN2, EPOP, EPRS1, EPS8, ERBB2, ERC1, ERCC3, ERG28, ERH, ERI1, ERICH1, ERMARD, ERMP1, ERP44, ESCO1, ESF1, ESRRG, ETF1, ETFA, EXOC1, EXOC4, EXOC6B, EXOSC2, EXOSC6, EXT1, EXT2, EYA4, F2RL1, F8A1, FAAP100, FADD, FADS1, FADS2, FADS3, FAF1, FAM111A, FAM120B, FAM13A, FAM168B, FAM171A1, FAM185A, FAM193A, FAM204A, FAM216A, FAM219A, FAM3C, FAM53B, FAM53C, FAM91A1, FANCC, FARP1, FARP2, FASN, FAT1, FBRSL1, FBXL5, FBXL7, FBXO11, FBXO21, FBXO22, FBXO42, FBXO46, FBXW11, FBXW4, FBXW8, FCHO1, FCHSD2, FDFT1, FDX1, FECH, FEM1B, FEM1C, FER, FERMT2, FGD6, FGFR1, FHL1, FHOD3, FIGN, FIP1L1, FITM2, FKBP10, FKBP15, FKTN, FLNA, FLNB, FLNC, FLYWCH1, FMNL2, FMR1, FN1, FNBP1, FNBP4, FNDC3B, FNIP1, FNTB, FOSL2, FOXK2, FOXM1, FOXN3, FOXP1, FRMD3, FRMD6, FRRS1, FRYL, FSCN1, FSTL1, FTH1, FTL, FTO, FUBP3, FURIN, FUS, FXR1, FXYD6, FZD6, FZD7, FZR1, G3BP1, G3BP2, GABBR1, GALE, GALNT10, GALNT18, GAPDH, GARNL3, GATAD2A, GATB, GATD1, GBF1, GCC2, GCN1, GCNT2, GDI2, GEMIN5, GET4, GFM2, GHITM, GIGYF2, GLCE, GLI2, GLIS3, GLMN, GLO1, GLRB, GLS, GMDS, GMPR2, GMPS, GNA12, GNAI1, GNAI3, GNAQ, GNB2, GNB5, GNG12, GNPAT, GOLGA4, GOLGA5, GOSR1, GOSR2, GP1BB, GPAT3, GPAT4, GPATCH8, GPBP1, GPBP1L1, GPC4, GPC5, GPHN, GPLD1, GPR108, GPR137C, GPR176, GRAMD2B, GRB2, GRIK1, GRIK4, GRIP1, GSN, GSPT1, GSTA4, GSTK1, GSTP1, GTF2A1, GTF2B, GTF2I, GTF2IRD1, GTF3C2, GTF3C3, GYG2, H1-0, H1-4, H2AC21, H2AC25, H2AZ2, H4C16, H6PD, HACD3, HADHA, HAUS4, HBS1L, HDAC8, HDGF, HDGFL2, HDGFL3, HEATR1, HEATR5B, HEBP2, HECA, HECTD2, HEG1, HELLS, HERC1, HERC3, HHAT, HIC2, HIF1A, HIPK2, HIVEP2, HIVEP3, HLCS, HLTF, HMGXB3, HNRNPA2B1, HNRNPA3, HNRNPAB, HNRNPC, HNRNPD, HNRNPF, HNRNPH1, HNRNPK, HNRNPL, HNRNPLL, HNRNPM, HNRNPR, HNRNPU, HNRNPUL1, HNRNPUL2, HOOK2, HOOK3, HOXA3, HOXA9, HS2ST1, HS6ST1, HSBP1, HSD17B10, HSD17B12, HSF2, HSP90AA1, HSP90AB1, HSPA8, HSPA9, HSPG2, HSPH1, HTRA2, HTT, HUWE1, HYOU1, IARS1, IDE, IDH3A, IDH3B, IER3IP1, IFFO2, IFI44L, IFIT5, IFNAR1, IGF1R, IGF2BP2, IGFBP2, IGFBP3, IGFBP7, IGSF3, IHO1, IKZF5, IL33R, IL4R, IL6ST, ILF2, ILF3, IMMP1L, IMMP2L, IMMT, IMPA2, ING3, INO80, INPP4B, INPP5F, INSIG1, INTS1, INTS11, INTS13, INTS2, INTS7, IP6K1, IP6K3, IPO11, IPO13, IPO5, IPO7, IPO8, IPO9, IPPK, IQGAP3, IRF2BP2, IRF3, IRS2, ISCA1, ISOC1, ISYNA1, ITCH, ITFG1, ITGA11, ITGA3, ITGAV, ITGB1, ITM2C, ITPK1, ITPRID2, ITSN1, IWS1, JADE1, JAG2, JAK1, JAK2, JAKMIP2, JAZF1, JDP2, JMJD1C, JPH3, KANK2, KANSL1, KANSL3, KAT6A, KAT8, KCNH3, KCNMA1, KCTD14, KCTD16, KCTD19, KCTD3, KCTD9, KDELR1, KDM1A, KDM1B, KDM2A, KDM3B, KDM4A, KDSR, KHDRBS1, KIAA0232, KIAA0319L, KIAA0753, KIAA1217, KIAA1549, KIAA1958, KIF1A, KIF1C, KIF3B, KIFAP3, KIFC3, KIRREL1, KLC3, KLF10, KLF12, KLF13, KLHL29, KLHL5, KMT2A, KMT2B, KMT2C, KMT2D, KMT5B, KNL1, KPNA3, KPNA6, KRAS, KRCC1, KRT17, KRT18, KRT80, KTN1, KYAT3, L1CAM, LACTB, LAMA3, LAMA4, LAMB1, LAMP1, LAMTOR2, LANCL2, LAPTM4B, LARP4, LARS1, LATS2, LCLAT1, LCMT1, LCORL, LDAF1, LDLR, LENG8, LEPROT, LETMD1, LGALS1, LGMN, LHFPL3, LIFR, LIG3, LIMCH1, LIN7C, LIPE, LMAN1, LMBRD1, LMNA, LMNB2, LMTK2, LNPK, LONP2, LOXL1, LPIN1, LPIN2, LRATD2, LRBA, LRIF1, LRIG2, LRMDA, LRP1, LRP12, LRP6, LRP8, LRPPRC, LRRC40, LRRC58, LRRC8A, LSM14A, LSM14B, LSS, LTA4H, LUZP1, LY6E, LY75, LYPLAL1, M6PR, MACF1, MACROD2, MAD1L1, MAD2L1, MAEA, MAF1, MAFK, MAGED1, MAGI1, MAGI2, MAGI3, MALRD1, MALSU1, MAML1, MAML2, MAN1A2, MAN2A1, MAP1B, MAP3K13, MAP3K14, MAP3K20, MAP3K5, MAP4, MAP4K4, MAP7D1, MAP7D3, MAPK1IP1L, MAPK7, MAPK8, MAPK9, MAPKAPK2, MAPRE1, MAPRE3, MAPT, MARCHF3, MARCHF6, MARCHF7, MARK2, MARK3, MARS1, MAST2, MAU2, MAX, MAZ, MBD5, MBNL1, MBNL2, MBOAT1, MBOAT7, MBTPS1, MCCC2, MCM4, MCM7, MCM8, MCPH1, MCRS1, MCU, MECP2, MED13L, MED17, MED23, MED27, MED8, MET, METAP1, METRN, METRNL, METTL21A, METTL6, MEX3A, MFN1, MFSD1, MFSD8, MGA, MGRN1, MIEF1, MIER1, MIOS, MIPOL1, MIS18BP1, MKI67, MKRN2, MMADHC, MME, MMP15, MOB1B, MON2, MORC2, MORF4L2, MOV10, MPDZ, MPHOSPH8, MPPE1, MPZL1, MRAS, MRFAP1, MRPL1, MRPL12, MRPL15, MRPL3, MRPL30, MRPL37, MRPL9, MRPS23, MRPS6, MRRF, MRS2, MRTFB, MSH6, MSI2, MSL3, MSMO1, MSN, MSRA, MTA1, MTA3, MTCL1, MTF1, MTF2, MTG2, MTHFD1L, MTMR14, MTMR2, MTMR4, MTMR6, MTOR, MTSS1, MYBL2, MYH10, MYH9, MYL10, MYL6, MYO10, MYO19, MYO1B, MYO1C, MYO1D, MYO1E, MYO9B, MYORG, MYSM1, N4BP1, NAA25, NAA50, NABP2, NAP1L1, NAP1L4, NARS1, NARS2, NAT10, NAXE, NBEA, NBEAL1, NBL1, NBN, NCAM1, NCAM2, NCAPD3, NCAPH, NCK1, NCKAP1, NCLN, NCOA3, NCOR1, NCOR2, NCS1, NCSTN, NDC1, NDUFA1, NDUFA12, NDUFA13, NDUFA8, NDUFAF6, NDUFAF7, NDUFB3, NDUFS2, NDUFS7, NECAB1, NECAB3, NEDD4, NEDD4L, NEDD9, NEIL3, NEK1, NEK8, NELFB, NELFCD, NEMF, NEO1, NEXMIF, NF1, NFASC, NFAT5, NFE2L2, NFIA, NFIC, NFXL1, NFYC, NGF, NHLRC3, NHSL2, NIPA1, NIPBL, NKPD1, NKTR, NLGN1, NLGN2, NMD3, NMNAT3, NMT1, NNT, NOC4L, NOL10, NOL11, NOP14, NOP56, NOTCH1, NOTCH2, NPLOC4, NPM1, NPNT, NPTX1, NR2C1, NRDC, NRIP1, NSD1, NSFL1C, NSMCE2, NSMF, NT5C3A, NUAK1, NUCKS1, NUCLEOLIN, NUDT3, NUDT4, NUFIP2, NUMA1, NUMBL, NUP107, NUP153, NUP205, NUP210, NUP50, NUP58, NUP62, NUP98, NUSAP1, NXF1, NXN, OAS3, OBI1, OBSCN, OCIAD1, ODC1, OGA, OLA1, OPTN, OS9, OSBPL3, OSBPL8, OTUD1, OTUD4, OTUD7B, OXR1, OXSR1, P3H1, P4HA1, P4HB, P4HTM, PABPC1, PACS1, PACSIN3, PAK1, PAM, PANK1, PAPOLA, PAPOLG, PARD3, PARN, PARP11, PARP2, PARP6, PARVA, PAWR, PAX8, PAXIP1, PBK, PBLD, PCBP2, PCBP4, PCED1A, PCF11, PCGF6, PCLAF, PCMTD1, PCMTD2, PCNA, PCNT, PCNX1, PCNX3, PCNX4, PCYOX1, PDCD11, PDE3A, PDLIM1, PDLIM5, PDP2, PDPK1, PDPN, PDS5A, PDXK, PDZD2, PDZD4, PDZD8, PEAK1, PEBP1, PEDS1, PELI2, PEX7, PFDN1, PFKL, PFN2, PGAM1, PGK1, PGM2, PGPEP1, PGR, PHACTR1, PHACTR4, PHB2, PHC2, PHF14, PHF20, PHF3, PHF6, PHF8, PHKA2, PHKB, PHKG2, PHLPP1, PHOSPHO2, PHRF1, PIAS2, PIBF1, PICALM, PID1, PIEZO2, PIGF, PIGG, PIGL, PIGN, PIGU, PIK3C2A, PIK3C3, PIK3CB, PIKFYVE, PIN1, PIP4K2A, PITHD1, PITPNB, PITPNM3, PITX1, PJA2, PKD1, PKNOX1, PKP2, PLA2G15, PLA2R1, PLAAT3, PLCB4, PLCE1, PLD1, PLEC, PLEKHA8, PLEKHG7, PLEKHO2, PLIN1, PLK2, PLOD1, PLOD3, PLPPR2, PLPPR5, PLXDC2, PMFBP1, PMS1, PNISR, PNN, POC1A, POC1B, POGK, POLA1, POLD2, POLDIP2, POLE, POLN, POLQ, POLR1B, POLR2A, POLR3B, POMT2, POT1, POU2F1, PPA1, PPARD, PPARGC1B, PPAT, PPHLN1, PPIA, PPIE, PPL, PPM1B, PPM1F, PPM1G, PPM1H, PPP1CA, PPP1R12A, PPP1R12C, PPP1R15B, PPP1R16A, PPP1R2, PPP1R36, PPP1R7, PPP2CB, PPP2R1A, PPP2R2A, PPP2R3A, PPP2R5C, PPP2R5D, PPP2R5E, PPP3CA, PPP5C, PPP6R3, PRC1, PRCC, PRDM2, PRDX1, PRDX3, PRDX4, PREB, PRELID3B, PREPL, PRKAA1, PRKAB1, PRKCA, PRKCE, PRKCSH, PRKDC, PRKN, PRKRA, PRMT1, PRPF4, PRPF40A, PRPF6, PRPF8, PRPS2, PRRC2A, PRRC2B, PRRC2C, PRUNE2, PSD3, PSEN1, PSEN2, PSMA2, PSMB1, PSMB7, PSMD1, PSMD11, PSMD14, PSMD2, PSME3IP1, PSME4, PSMG1, PSPH, PTAR1, PTBP2, PTCD3, PTDSS1, PTDSS2, PTGFRN, PTGR2, PTK2, PTMA, PTPDC1, PTPMT1, PTPN1, PTPN11, PTPN13, PTPN14, PTPN2, PTPN21, PTPN3, PTPN4, PTPRA, PTPRD, PTPRJ, PTPRM, PTPRS, PUM1, PURB, PURG, PXN, PYCR3, PYGO2, QKI, QTMAN, R3HDM2, RAB10, RAB12, RAB1A, RAB21, RAB32, RAB3D, RAB3GAP1, RAB4B, RAB5C, RAB6A, RABEP1, RABGAP1, RABGGTA, RABL6, RACGAP1, RACK1, RAD21, RAD23A, RAD23B, RAD50, RAD51AP1, RAD51B, RAI1, RALGAPA1, RALGAPA2, RALGDS, RALGPS1, RANBP17, RANBP3, RAPGEF1, RAPGEF2, RASAL2, RASSF5, RB1CC1, RBBP6, RBBP7, RBFOX2, RBFOX3, RBM12B, RBM15, RBM19, RBM27, RBM3, RBM5, RBM7, RBMS2, RBMS3, RBPJ, RCAN1, RCC2, RCN3, RCOR1, RDX, RELA, REPS1, RERE, REV1, RFC4, RFWD3, RFX3, RFX5, RFX7, RGS10, RGS7, RHBDD1, RHEB, RHOB, RHOBTB3, RIC1, RIC8B, RICTOR, RIDA, RIF1, RIMS1, RING1, RIOK1, RIOK3, RIT1, RMC1, RMDN1, RMND5A, RNASEH2C, RNF10, RNF130, RNF138, RNF144A, RNF144B, RNF145, RNF146, RNF213, RNF34, RNF41, RNGTT, RNLS, RNMT, ROCK2, ROR1, RORA, RPA1, RPGR, RPL10, RPL13, RPL14, RPL17, RPL18A, RPL19, RPL22, RPL26, RPL27, RPL27A, RPL31, RPL34, RPL5, RPL7, RPL7A, RPL8, RPLP0, RPLP1, RPLP2, RPRD2, RPS18, RPS19, RPS2, RPS24, RPS27A, RPS29, RPS3, RPS5, RPS6, RPS6KA1, RPS6KA5, RPS6KB1, RPS6KC1, RPS7, RPS8, RPSA, RPTOR, RRAS, RRAS2, RRBP1, RREB1, RSPRY1, RSRC1, RTEL1, RTKN2, RTN3, RTTN, RUFY3, RWDD1, RXYLT1, S100A1, S100A13, S100A16, SACK1G, SACS, SAE1, SAFB2, SAMD4A, SAMD4B, SAR1A, SART3, SBF2, SBNO2, SCAF1, SCAF8, SCARB1, SCFD2, SCG5, SCLT1, SCMH1, SCP2, SCRIB, SDC2, SDCCAG8, SDK1, SEC13, SEC14L1, SEC16A, SEC23A, SEC23B, SEC24A, SEC24B, SEC24C, SEC24D, SEC31A, SEC61A1, SEC62, SEL1L3, SELENBP1, SELENOI, SELENOT, SEMA3A, SEMA3C, SEMA4G, SEMA5A, SEMA6C, SENP3, SENP6, SEPHS1, SEPTIN11, SEPTIN2, SEPTIN7, SERINC1, SERINC2, SERPINE1, SERPINH1, SERTAD1, SESN2, SETBP1, SETD1B, SETD4, SETD6, SETDB2, SETX, SF1, SF3A3, SF3B1, SF3B2, SFN, SFPQ, SFXN5, SGCE, SGMS2, SGO2, SGTA, SH2B3, SH3BGRL, SH3BP2, SH3GLB1, SH3GLB2, SH3PXD2A, SHANK1, SHC1, SHD, SHFL, SHISAL1, SHROOM2, SHROOM3, SIKE1, SIMC1, SIN3A, SIN3B, SIPA1L1, SIPA1L3, SIRAL1, SIX2, SKI, SKIC3, SKIL, SKP1, SKP2, SLC12A4, SLC15A4, SLC16A3, SLC16A5, SLC17A7, SLC18B1, SLC20A2, SLC25A10, SLC25A20, SLC25A44, SLC25A6, SLC30A5, SLC30A7, SLC30A9, SLC31A1, SLC35D2, SLC36A1, SLC37A3, SLC38A10, SLC38A12, SLC38A9, SLC39A11, SLC39A14, SLC39A9, SLC45A4, SLC46A1, SLC4A2, SLC4A4, SLC66A3, SLC71A2, SLC7A1, SLC7A11, SLC7A5, SLC7A6, SLC8A1, SLC9A1, SLC9A8, SLCO4A1, SLFN13, SLIT3, SMAD2, SMAD3, SMAD4, SMAD6, SMARCA2, SMARCA4, SMARCA5, SMARCC1, SMARCC2, SMC4, SMC5, SMC6, SMG1, SMG6, SMG7, SMIM3, SMPD4, SMPDL3B, SMS, SMURF1, SMYD5, SND1, SNED1, SNN, SNRNP200, SNRPA1, SNRPB2, SNRPC, SNTB2, SNX1, SNX16, SNX18, SNX19, SNX2, SNX24, SNX29, SNX8, SNX9, SOCS5, SOD2, SOHLH2, SON, SORBS1, SORBS2, SORT1, SOS1, SOX6, SP3, SP4, SP6, SPAG1, SPAG9, SPATA13, SPATA25, SPATA6, SPATS2, SPC25, SPCS3, SPEG, SPEN, SPIDR, SPIRE1, SPOCK1, SPOPL, SPRING1, SPTAN1, SPTBN1, SPTBN5, SPTLC1, SPTLC2, SQLE, SQOR, SQSTM1, SRBD1, SREBF2, SRGAP1, SRGAP2, SRP19, SRP9, SRPK2, SRPRB, SRRM2, SRSF11, SRSF2, SRSF6, SRXN1, SSBP2, SSH2, ST3GAL3, ST6GALNAC3, ST6GALNAC4, ST7L, STAG2, STAMBPL1, STARD13, STARD3NL, STARD4, STARD7, STAT2, STAT3, STAU2, STEAP3, STK3, STK31, STK32B, STK35, STK38L, STK4, STMN1, STPG2, STRN, STT3A, STX16, STX17, STX1A, STXBP6, SUB1, SUCLG2, SUFU, SULF2, SUN1, SUPT16H, SUPT3H, SURF4, SUV39H1, SUZ12, SVEP1, SYDE1, SYN2, SYN3, SYNGR1, SYNJ1, SYNRG, SYT7, SYTL2, SZRD1, TACC1, TAF11, TAF9B, TAGLN2, TALDO1, TANC1, TANK, TAOK1, TARBP1, TARS3, TASOR, TATDN1, TAX1BP3, TBC1D1, TBC1D14, TBC1D17, TBC1D22B, TBC1D2B, TBC1D31, TBC1D32, TBC1D5, TBC1D8, TBC1D9, TBCA, TBCC, TBCD, TBCK, TBX20, TCEA2, TCEANC, TCERG1, TCF7L1, TCF7L2, TCTN2, TEAD1, TEAD4, TECPR1, TENM3, TENM4, TENT4A, TERF2, TET3, TEX2, TEX261, TEX9, TFAP2C, TFCP2L1, TFE3, TFRC, TGFB2, TGFBR3, THADA, THBS1, THOC2, THOC5, THRAP3, TIA1, TIAM2, TICAM2, TJAP1, TJP1, TJP2, TK2, TKT, TLE1, TLE5, TLL2, TLN2, TLR5, TM7SF3, TM9SF1, TM9SF2, TM9SF4, TMBIM6, TMC6, TMCC1, TMED10, TMED4, TMED7, TMEM108, TMEM123, TMEM129, TMEM132B, TMEM161B, TMEM164, TMEM184B, TMEM225B, TMEM245, TMEM250, TMEM259, TMEM263, TMEM33, TMEM39A, TMEM39B, TMEM51, TMEM59, TMEM87B, TMEM9B, TMOD3, TMPO, TMTC2, TMTC3, TMTC4, TMX3, TNFAIP8, TNFRSF1A, TNFRSF21, TNFSF13B, TNKS2, TNPO1, TNRC18, TNRC6A, TNS1, TNS2, TNS3, TOGARAM1, TOM1L1, TOM1L2, TOP1, TOP2A, TOPBP1, TPD52, TPGS2, TPI1, TPM1, TPPP3, TPR, TPX2, TRAF6, TRAF7, TRAK1, TRAK2, TRAM1, TRAPPC8, TRERF1, TRIB1, TRIM24, TRIM28, TRIM37, TRIM38, TRIO, TRIP10, TRIP12, TRIP13, TRNT1, TRPM7, TRPS1, TSEN2, TSHZ2, TSNARE1, TSNAX, TSPAN12, TSPAN14, TSPAN17, TSPAN31, TSPAN4, TSTD3P, TTBK2, TTC27, TTC38, TTC39A, TTC39C, TTC8, TTF2, TTI1, TTI2, TTLL11, TTLL12, TTYH3, TUBA1C, TUBB, TUBB4B, TUBB6, TUFM, TUFT1, TUSC3, TUT7, TWF1, TWSG1, TXNDC12, TXNDC5, TYRO3, TYW3, UBA1, UBA52, UBALD1, UBAP2L, UBASH3B, UBE2E1, UBE2E3, UBE2G2, UBE2J2, UBE2K, UBE2N, UBE2Q1, UBE2Q2, UBE2V1, UBE3C, UBP1, UBR4, UBR5, UBTD2, UBXN2A, UBXN7, UCK2, UFM1, UGCG, UGGT1, UGGT2, ULK1, UNC93B1, UNG, UPF1, UPP1, UQCC2, UQCRC1, UQCRC2, URI1, UROS, USF2, USH1C, USP14, USP15, USP24, USP3, USP31, USP36, USP37, USP42, USP5, USP53, USP54, USP6NL, USP7, USP9X, UTP20, UTP4, UTRN, UVRAG, UXS1, VAMP4, VAPA, VASH1, VAV2, VCAN, VDAC1, VDAC2, VEGFD, VGF, VIM, VKORC1L1, VMA22, VMP1, VOPP1, VPS13B, VPS13C, VPS13D, VPS26A, VPS26C, VPS37B, VPS37C, VRK1, VTA1, VTI1B, VWA3B, VWCE, VWF, WAC, WAPL, WASF2, WDFY1, WDR3, WDR33, WDR43, WDR70, WDR74, WDR75, WDR76, WDR83OS, WDSUB1, WFS1, WIPF2, WLS, WNK1, WNK2, WNT5A, WNT7B, WRAP53, WSB1, WWC1, WWC2, WWTR1, XBP1, XKR6, XPO1, XPO5, XPO7, XPOT, XPR1, XRCC3, XRCC5, XRCC6, XRN1, XRN2, XXYLT1, YAP1, YBX1, YEATS2, YLPM1, YPEL2, YWHAB, YWHAE, YWHAQ, YWHAZ, ZBTB20, ZBTB33, ZBTB39, ZC3H12B, ZC3H13, ZC3H14, ZC3H18, ZC3H4, ZC3H6, ZC3HAV1, ZCCHC14, ZCCHC24, ZCCHC7, ZDHHC14, ZDHHC2, ZDHHC3, ZDHHC4, ZDHHC7, ZFAND3, ZFAND5, ZFAND6, ZFHX3, ZFHX4, ZFPM2, ZFR, ZFR2, ZFYVE16, ZFYVE26, ZHX3, ZKSCAN4, ZMIZ1, ZMIZ2, ZMYM4, ZNF106, ZNF112, ZNF124, ZNF140, ZNF146, ZNF148, ZNF160, ZNF205, ZNF256, ZNF274, ZNF275, ZNF277, ZNF292, ZNF302, ZNF394, ZNF398, ZNF451, ZNF460, ZNF462, ZNF528, ZNF554, ZNF608, ZNF621, ZNF646, ZNF684, ZNF7, ZNF704, ZNF709, ZNF71, ZNF775, ZNF846, ZNFX1, ZNRF2, ZNRF3, ZRANB1, ZRANB3, ZSCAN26, ZSCAN30, ZSWIM6, ZYX
Column: 13238_2021_861_MOESM6_ESM.xlsx-No_of_Chimerci_Reads_in_Cos-7-Table_S5_Chimeric_level_of_genes_in_infected_monkey_cell_lines; 13238_2021_861_MOESM6_ESM.xlsx-Chimeric_Reads_in_Cos-7-rep1-Table_S5_Chimeric_level_of_genes_in_infected_monkey_cell_lines; 13238_2021_861_MOESM6_ESM.xlsx-Chimeric_Reads_in_Cos-7-rep2-Table_S5_Chimeric_level_of_genes_in_infected_monkey_cell_lines
Caption: Supplementary file 6 (XLSX 843 kb)

Paper: PMC8327898
